Paper: PMC10192713
Source: Rummagene, which extracts columns of genes from supplementary tables. Genes are given as human symbols even where the study used another organism, and not in the table's order.

Column: Table_3.XLSX-43_genes-43_genes_obtained_from_MCODE_and_cytoHubba
Caption: was performed to explore underlying mechanisms using STRING and the results are shown in **Supplementary data S3**  Click here for additional data file
Genes (43): AKT1, ALB, ANXA5, AR, CASP1, CASP3, CASP7, CCL5, DPP4, EGFR, ESR1, FDPS, FGFR1, FKBP1A, GSK3B, GSTM1, HMGCR, HSP90AA1, IGF1, IGF1R, IL2, JAK2, KDR, LCK, MAP2K1, MAPK14, MET, MMP2, MMP3, MMP9, NOS3, NR1H2, OTC, PGR, PPARA, PPARG, PTPN1, STAT1, TGFB2, TGFBR1, VDR, XIAP, ZAP70

Column: Table_3.XLSX-cytoHubba_top10-MCC
Caption: was performed to explore underlying mechanisms using STRING and the results are shown in **Supplementary data S3**  Click here for additional data file
Genes (10): AKT1, ALB, ANXA5, CASP3, EGFR, HSP90AA1, IGF1, MAPK14, MMP9, STAT1

Column: Table_3.XLSX-cytoHubba_top10-DMNC
Caption: was performed to explore underlying mechanisms using STRING and the results are shown in **Supplementary data S3**  Click here for additional data file
Genes (10): CASP1, CASP7, FGFR1, IGF1R, IL2, JAK2, KDR, MET, TGFB2, ZAP70

Column: Table_3.XLSX-cytoHubba_top10-MNC; Table_3.XLSX-cytoHubba_top10-Degree; Table_3.XLSX-cytoHubba_top10-Closeness; Table_3.XLSX-cytoHubba_top10-Radiality
Caption: was performed to explore underlying mechanisms using STRING and the results are shown in **Supplementary data S3**  Click here for additional data file
Genes (10): AKT1, ALB, CASP3, EGFR, ESR1, HSP90AA1, IGF1, MAPK14, MMP9, PPARG

Column: Table_3.XLSX-cytoHubba_top10-EPC
Caption: was performed to explore underlying mechanisms using STRING and the results are shown in **Supplementary data S3**  Click here for additional data file
Genes (10): AKT1, ALB, ANXA5, CASP3, EGFR, ESR1, HSP90AA1, IGF1, MMP9, PPARG

Column: Table_3.XLSX-cytoHubba_top10-BottleNeck
Caption: was performed to explore underlying mechanisms using STRING and the results are shown in **Supplementary data S3**  Click here for additional data file
Genes (10): AKT1, ALB, ANXA5, CASP3, EGFR, HMGCR, HSP90AA1, IL2, MAPK14, PPARG

Column: Table_3.XLSX-cytoHubba_top10-EcCentricity
Caption: was performed to explore underlying mechanisms using STRING and the results are shown in **Supplementary data S3**  Click here for additional data file
Genes (10): CASP1, CCL5, DPP4, FKBP1A, IGF1, MAP2K1, NOS3, OTC, TGFB2, VDR

Column: Table_3.XLSX-cytoHubba_top10-Betweenness
Caption: was performed to explore underlying mechanisms using STRING and the results are shown in **Supplementary data S3**  Click here for additional data file
Genes (10): AKT1, ALB, CASP3, EGFR, ESR1, HSP90AA1, IL2, MMP9, PPARA, PPARG

Column: Table_3.XLSX-cytoHubba_top10-Stress
Caption: was performed to explore underlying mechanisms using STRING and the results are shown in **Supplementary data S3**  Click here for additional data file
Genes (10): AKT1, ALB, CASP3, EGFR, ESR1, HSP90AA1, IGF1, MMP9, PPARA, PPARG

Column: Table_3.XLSX-cytoHubba_top10-ClusteringCoefficient
Caption: was performed to explore underlying mechanisms using STRING and the results are shown in **Supplementary data S3**  Click here for additional data file
Genes (10): CASP7, DPP4, FDPS, FGFR1, GSTM1, MET, NR1H2, TGFB2, TGFBR1, ZAP70

Column: Table_3.XLSX-MCODE_cluster1_2-CCL5
Caption: was performed to explore underlying mechanisms using STRING and the results are shown in **Supplementary data S3**  Click here for additional data file
Genes (30): AKT1, ALB, ANXA5, AR, CASP1, CASP3, EGFR, ESR1, GSK3B, HSP90AA1, IGF1, IGF1R, IL2, JAK2, KDR, LCK, MAP2K1, MAPK14, MET, MMP2, MMP3, MMP9, NOS3, PGR, PPARA, PPARG, PTPN1, STAT1, TGFB2, XIAP

Column: Table_2.XLSX-Supplementary_data_2_S2-node1
Caption: names of these targets are shown in Figure 5B. See detailed gene information in **Supplementary data S2**  Click here for additional data file
Genes (100): ABL1, ADAM17, AKT1, ALB, AMD1, ANXA5, APOA2, APRT, AR, BACE1, BCHE, CA2, CASP1, CASP3, CASP7, CCL5, CES1, CHEK1, CTSB, CTSK, CTSS, CYP19A1, CYP2C9, DAPK1, DHFR, DPP4, DUSP6, EGFR, EIF4E, ELANE, EPHX2, ERBB4, ESR1, F2, FABP3, FABP7, FDPS, FGFR1, FKBP1A, GC, GPI, GSK3B, GSR, GSTM1, GSTP1, HCK, HMGCR, HNMT, HSD11B1, HSP90AA1, HSPA8, IGF1, IGF1R, IL2, INSR, JAK2, KDR, LCK, LCN2, MAOB, MAP2K1, MAPK10, MAPK14, MET, MME, MMP13, MMP2, MMP3, MMP8, MMP9, NOS3, NQO1, NR1H2, NR1H3, NR1I2, NR3C1, NR3C2, OAT, PCK1, PDE4D, PDE5A, PGF, PGR, PLA2G2A, PPARA, PPARD, PPARG, PRKACA, PTPN1, PTPN11, RBP4, REN, RXRA, S100A9, SERPINA1, SHBG, STAT1, TGFB2, TGFBR1, THRA

Column: Table_2.XLSX-Supplementary_data_2_S2-node2
Caption: names of these targets are shown in Figure 5B. See detailed gene information in **Supplementary data S2**  Click here for additional data file
Genes (105): AKT1, ALB, ANXA5, APOA2, AR, BACE1, BCHE, CA2, CASP1, CASP3, CASP7, CCL5, CES1, CHEK1, CTSB, CTSK, CTSS, CYP19A1, CYP2C9, DAPK1, DHFR, DPP4, DUSP6, EGFR, EIF4E, ELANE, EPHX2, ERBB4, ESR1, F2, FABP3, FGFR1, FKBP1A, GC, GSK3B, GSR, GSTM1, GSTP1, HCK, HMGCR, HNMT, HSD11B1, HSP90AA1, HSPA8, IGF1, IGF1R, IL2, INSR, JAK2, KDR, KIF11, LCK, LCN2, MAOB, MAP2K1, MAPK10, MAPK14, MAPKAPK2, MET, MME, MMP13, MMP2, MMP3, MMP8, MMP9, MTHFD1, NOS3, NQO1, NR1H2, NR1H3, NR1I2, NR3C1, NR3C2, OAT, OTC, PCK1, PDE4D, PDE5A, PGF, PGR, PLA2G2A, PNMT, PPARA, PPARD, PPARG, PPIA, PRKACA, PTPN1, PTPN11, RBP4, REN, RXRA, S100A9, SERPINA1, SETD7, SHBG, STAT1, SULT2A1, TGFB2, TGFBR1, THRA, TTR, VDR, XIAP, ZAP70

Column: fnins-17-1059496.nxml--Target_name
Caption: All RMSD values were less than 2A, suggesting the molecular docking results are reliable (**Table 2**)  Molecular docking results of core targets and BBRAKT1HSP90AA1SRCHRASIGF1ALBCASP3EGFR
Genes (8): AKT1, ALB, CASP3, EGFR, HRAS, HSP90AA1, IGF1, SRC

Column: Table_1.XLSX-Genes_in_PM_CTD_Genecards-PM_database_215
Caption: performance, although more studies are necessary to clarify the mechanisms involved. See details in **Supplementary data S1**  Click here for additional data file
Genes (213): ABL1, ABO, ACADM, ADAM17, ADAM33, ADH1C, ADH5, ADK, AKR1B1, AKR1C1, AKR1C2, AKR1C3, AKT1, ALB, AMD1, AMY2A, ANXA5, APAF1, APOA2, APRT, AR, AURKA, BACE1, BCAT2, BCHE, BCL2L1, BHMT, BIRC7, BMP2, CA2, CASP1, CASP3, CASP7, CCL5, CCNA2, CDK2, CDK6, CES1, CFD, CHEK1, CMA1, CRABP2, CTNNA1, CTSB, CTSK, CTSS, CYP19A1, CYP2C9, DAPK1, DCK, DCPS, DHFR, DHODH, DPEP1, DPP4, DTYMK, DUSP6, DUT, EGFR, EIF4E, ELANE, EPHB4, EPHX2, ERBB4, ESR1, ESRRG, F10, F2, FABP3, FABP6, FABP7, FDPS, FECH, FGFR1, FGFR2, FGG, FKBP1A, FKBP1B, FKBP3, GC, GMPR, GMPR2, GPI, GSK3B, GSR, GSTA1, GSTA3, GSTM1, GSTM2, GSTP1, HADH, HCK, HDAC8, HINT1, HMGCR, HNF4G, HNMT, HPRT1, HRAS, HSD11B1, HSD17B1, HSP90AA1, HSPA8, IGF1, IGF1R, IL2, INSR, ITK, JAK2, JAK3, KAT2B, KDR, KIF11, KIT, LCK, LCN2, LTA4H, MAOB, MAP2K1, MAPK10, MAPK14, MAPKAPK2, MET, MME, MMP12, MMP13, MMP2, MMP3, MMP8, MMP9, MTAP, MTHFD1, NMNAT1, NOS3, NQO1, NQO2, NR1H2, NR1H3, NR1H4, NR1I2, NR3C1, NR3C2, OAT, OTC, PAH, PAPSS1, PCK1, PDE3B, PDE4B, PDE4D, PDE5A, PDK2, PDPK1, PGF, PGR, PIM1, PKLR, PLA2G2A, PNMT, PPARA, PPARD, PPARG, PPIA, PPP1CC, PPP5C, PRKACA, PRKCQ, PROCR, PTK2, PTPN1, PTPN11, PYGL, RAP2A, RARA, RARB, RARG, RBP4, REN, RFK, RORA, RXRA, RXRB, S100A9, SDS, SEC14L2, SERPINA1, SETD7, SHBG, SORD, SPR, SRC, STAT1, STS, SULT1A1, SULT1E1, SULT2A1, SULT2B1, TAP1, TEK, TGFB2, TGFBR1, TGM3, THRA, THRB, TPSB2, TRAPPC3, TRDMT1, TTPA, TTR, TYMS, VDR, XIAP, ZAP70

Column: Table_1.XLSX-117_targets_identified-117_common_elements_in_PM_CTD_Genecards_and_DisGeNet
Caption: performance, although more studies are necessary to clarify the mechanisms involved. See details in **Supplementary data S1**  Click here for additional data file
Genes (117): ABL1, ABO, ADAM17, AKT1, ALB, AMD1, ANXA5, APOA2, APRT, AR, BACE1, BCHE, CA2, CASP1, CASP3, CASP7, CCL5, CES1, CHEK1, CTSB, CTSK, CTSS, CYP19A1, CYP2C9, DAPK1, DHFR, DPP4, DUSP6, EGFR, EIF4E, ELANE, EPHX2, ERBB4, ESR1, F2, FABP3, FABP7, FDPS, FGFR1, FKBP1A, GC, GPI, GSK3B, GSR, GSTM1, GSTP1, HCK, HMGCR, HNMT, HSD11B1, HSP90AA1, HSPA8, IGF1, IGF1R, IL2, INSR, JAK2, KDR, KIF11, LCK, LCN2, MAOB, MAP2K1, MAPK10, MAPK14, MAPKAPK2, MET, MME, MMP13, MMP2, MMP3, MMP8, MMP9, MTHFD1, NMNAT1, NOS3, NQO1, NQO2, NR1H2, NR1H3, NR1I2, NR3C1, NR3C2, OAT, OTC, PCK1, PDE4D, PDE5A, PGF, PGR, PLA2G2A, PNMT, PPARA, PPARD, PPARG, PPIA, PRKACA, PTPN1, PTPN11, RBP4, REN, RORA, RXRA, S100A9, SERPINA1, SETD7, SHBG, STAT1, SULT2A1, TGFB2, TGFBR1, THRA, TTPA, TTR, VDR, XIAP, ZAP70
